Gene lists read by software from the paper's tables and supplementary files (Rummagene). Names were converted to human gene symbols, whatever the organism studied; row order is not kept.

Genes (192): ADRA2A, ALDH2, INSR, SLC29A1, XDH, PDGFRA, DAO, MAOA, ABL1, NFE2L2, MDH1, TRAP1, NDUFA13, GSK3B, NDUFA5, COL1A1, GAPDH, ALOX5, PTGS1, NDUFA6, PTGS2, IFNG, ERN1, NDUFA1, NDUFB4, GFPT1, HDAC2, CCNA2, NDUFS1, NDUFB2, NDUFS2, MTOR, ABCC2, NDUFA12, ABAT, ALDH1A1, KMO, JAK2, SLC6A2, G6PD, QDPR, NDUFS7, SLC6A3, GRIK5, NOS3, PRKCB, SRC, CASP3, SLC1A1, ACHE, CDK1, NQO1, ADIPOQ, SIRT1, MMP3, NDUFS5, AKR1B1, CYP1A2, NDUFB3, CYP19A1, IGF2, MAPK9, IL10, SLC18A3, HSPB1, NDUFS4, HSF1, CHRNA4, PCNA, MAPK8, CHRNA3, MMP9, ADA, NDUFB9, ESRRB, CCNB1, DRD4, TP53, DAPK1, COXFA4, HRH3, NDUFA8, MPO, HIF1A, CDK2, MAPK1, MAPK3, SIGMAR1, COMT, CNR1, GLO1, CALM1, ADRA1A, BACE1, P4HB, ADH1B, ARG2, PARP1, NDUFB7, ADH1A, ARG1, MAOB, SLC22A3, LRRK2, ADH1C, PRKCD, JUN, NDUFS6, PTK2B, EGFR, NOX4, TLR4, DRD2, GCLC, PDK1, APP, CDK5, HTR2A, IL6, HKDC1, APEX1, NDUFB5, NDUFV1, NR1H4, CYP11B1, AKR1C1, NDUFA3, NDUFA11, CHUK, MYC, GRM4, VCP, HSPA1A, HDAC4, AVPR1A, NDUFA9, CAPN2, IL4, PIK3CA, CAT, NDUFS3, AADAT, NDUFV3, GSR, GOT1, NDUFV2, MAPT, MET, CYP11B2, PPARD, NDUFA10, BAD, PPARA, AKT2, NDUFB6, LDHA, NDUFA2, HMOX1, MMP14, CAMK2A, PYGL, GSTP1, EP300, NOS2, SPHK1, DRD3, FOS, ALDH3B2, MMP2, NCF1, EGLN1, NDUFB10, NDUFB11, EIF6, IDO1, SLC6A4, P2RY1, AKT1, GYS1, ADORA2A, RELA, GABRA2, NDUFB8, NDUFS8, ADH4, AKR1C4, BCL2, NDUFC2, SOD1, IL6ST, MCL1, DRD1
Column: Table_3.DOCX-0-Gene; Table_2.DOCX-0-Gene_name
Caption: GAPDH, IL10, AKT1, SIRT1, HIF1A, NOS3, HSPA1A, PARP1, ARG1, LDHA, ACHE, ALDH3B2, and DAO (**Supplementary Table 3**)  Click here for additional data file

Paper: PMC9011333
